Paper: PMC13564536
Source: Rummagene, which extracts columns of genes from supplementary tables. Genes are given as human symbols even where the study used another organism, and not in the table's order.

Column: v1.xml-Table_3-Gene
Genes (14): ALG5, COL4A3, COL4A4, COL4A5, DNAJB11, FLCN, GANAB, HNF1B, MUC1, OFD1, PKD1, PKD2, SEC63, TSC2
